Paper: PMC3962476
Gene lists read by software from the paper's tables and supplementary files (Rummagene). Names were converted to human gene symbols, whatever the organism studied; row order is not kept.

Column: pone.0093031.s001.doc-2-Gene
Caption: A more detailed description of materials and methods used can be found in **File S1**  Supporting information. Containing Supplementary Materials and Methods, References, Figure S1, Tables S1, S2, S3 and S4.(DOC)  Click here for additional data file
Genes (22): ACTB ATP5PB B2M CYC1 EEF2 EIF2B2 GAPDH HDDC2 HMBS HPRT1 MDH1 PMM1 POLR2L PPIA PSMB6 RPL13A RPS18 SDHA TBP TUBB UBC YWHAZ

Column: pone.0093031.s001.doc-3-Gene
Genes (11): ALB CDH1 CDKN2A CEBPA CPS1 CYP3A4 FOXA2 G6PC1 KRT19 SERPINA1 TDO2
